Paper: PMC6006760
Gene lists read by software from the paper's tables and supplementary files (Rummagene). Names were converted to human gene symbols, whatever the organism studied; row order is not kept.

Column: br-09-01-0021.nxml--Gene; br-09-01-0021.nxml--Unnamed_0; br-09-01-0021.nxml--Gene_chr_locus
Caption: plasma LDL-cholesterol and T1DM; and HECTD4 to plasma HDL-cholesterol and LDL-cholesterol and FPG level (**Table XV**)  Relationship of genes, chromosomal locus, and SNPs associated with hyperuricemia in the present study to previously reported metabolic disease-related phenotypesSLC2A9HERPUD2SLC22A12CCDC6312q24.1BRAPACAD10HECTD4
Genes (7): ACAD10, BRAP, CCDC63, HECTD4, HERPUD2, SLC22A12, SLC2A9
